Paper: PMC8205142
Gene lists read by software from the paper's tables and supplementary files (Rummagene). Names were converted to human gene symbols, whatever the organism studied; row order is not kept.

Column: ppat.1009649.s010.docx-0-Gene
Caption: and used to normalize the amount of cDNA. The mouse primers are listed in **S1 Table**  List of mouse PCR primers.(DOCX)  Click here for additional data file
Genes (8): HMGB1, IL13, IL4, IL5, MT-CO2, S100A6, S100B, VCAM1
